Paper: PMC7658206
Source: Rummagene, which extracts columns of genes from supplementary tables. Genes are given as human symbols even where the study used another organism, and not in the table's order.

Column: 41598_2020_75854_MOESM1_ESM.xlsx-P1-Hugo_Symbol
Caption: The present cohort comprise a total of 48 metachronous and synchronous tumors from **1**  Supplementary Information 1
Genes (13): CDK1 CNTN1 USP34 WNK2 MLLT6 PTPN12 IL6R NOTCH2 FGFR3 PTPRN2 GSK3A RARG ACVR2A

Column: 41598_2020_75854_MOESM1_ESM.xlsx-P2-Hugo_Symbol
Caption: The present cohort comprise a total of 48 metachronous and synchronous tumors from **1**  Supplementary Information 1
Genes (106): TOP2B MAPK13 KDM6A ADGRL2 CDC42BPA EP300 CAVIN1 PXYLP1 NLRP7 CSMD3 MAGED2 SLC9A2 CBLB KNL1 ERBB2 KMT2C ELP1 FLT4 GABRA4 CLPTM1L KPNA5 ALDH1A3 CLTC MBOAT2 EXOC4 NCOA2 GSDMB HUWE1 FOXO4 PTPRO ARID1B NHS ADAM10 CBX8 MTMR3 UBR5 NCOA6 PARP2 MED14 EYA4 TRPM7 TBC1D19 MDC1 TTN MAP3K6 TEX14 YWHAQ DNAJC21 KCNQ5 ZNF318 PIK3C2B LRP1 PPP2R3A RIMS1 CDC6 TLL1 CATSPERE PTPDC1 ADAMTS18 MSH5 NOTCH2 CDKN1A FBXO46 FOXP2 COL19A1 TMPRSS2 HOOK1 TICAM1 PHIP PANK2 HM13 RASAL2 PCGF6 RREB1 SCN3B TRIM47 RPTOR ERC1 JAG2 ATR DYRK1A SYNE1 DLG1 LGR6 DNAH5 PREX2 OCA2 COL11A1 CYTH1 AFF4 PKHD1 TBC1D9B MTOR SLC22A1 SETD2 GSE1 ITIH6 NF2 LRBA CTNND1 NET1 PCDH9 SUFU SMYD3 PARP14 DUSP2

Column: 41598_2020_75854_MOESM1_ESM.xlsx-P4-Hugo_Symbol
Caption: The present cohort comprise a total of 48 metachronous and synchronous tumors from **1**  Supplementary Information 1
Genes (16): CENPE FGFR3 SLAMF1 SULF2 COG3 DLC1 USP45 PIK3CA MRE11 SFMBT2 ESR1 ITPR3 DDX3X PRKDC SMAD2 PTPRJ

Column: 41598_2020_75854_MOESM1_ESM.xlsx-P5-Hugo_Symbol
Caption: The present cohort comprise a total of 48 metachronous and synchronous tumors from **1**  Supplementary Information 1
Genes (161): BCR TXNDC15 PKDCC CHL1 BAP1 DMBT1 GNPAT GUCY2F ERBB2 CLSPN ADAM10 NFKB1 NSD3 PTPN22 TRAF3 SMG1 EHBP1 SHCBP1 NLRP8 SIPA1L1 LYN ZFYVE26 HELQ POP1 PDCD4 DOP1A GATA3 RUNX1T1 BCAT1 ETV6 SLC22A2 EPHA3 RIMS1 HDLBP UNC45B RICTOR DDR2 ZNF438 MAG DYSF TIPARP MAML1 SCML2 GABRP FOXO4 FCRL3 PIK3CA HUWE1 MAGI1 IKZF1 FBXL18 PCM1 NMBR ABHD12B STAT4 PKHD1 TRIM28 LRRC7 NIPBL LMO7 FAT1 SKIC2 AR UBR5 ARHGEF12 SMOX PREX2 AKAP9 GSK3A SYNE1 DLL1 BMI1 AMER1 ANK2 PTPRU PDIA4 USP24 TGFB3 MET STAT5B ROS1 HDAC10 PTCH1 TNS1 PCDH9 CUBN CUL9 PDE4A SMAD3 MSH5 TTN SLC35A2 GOLGA4 ALDH1A3 SLC22A9 RECQL4 DVL3 MSH3 CLCA2 WNK2 BRCA2 PTPRN MLH1 SLC12A3 CMKLR1 COL11A1 CENPE MLH3 PACC1 EFCAB13 PTPN3 KMT2D ATR DNER SERGEF PTPRN2 LAMA2 MBD6 TOPBP1 KTN1 USP34 KDM3A ABL1 PAX3 NF1 CIT RASGRF2 PTPN13 CLASRP NFYC SPAG6 FOXA1 BRCA1 NOTCH4 FBXO38 PRRC2A SRGAP3 JARID2 SIK3 FANCM ARID1A SERPINE2 SYNE2 ACADM HSPA4 ARHGAP29 SMC2 VCPIP1 BRCC3 UBE2I ATF2 CPS1 CREB3L2 N4BP2 RBPJ NRCAM KRAS COL7A1 CNTROB IRF8 GRIPAP1

Column: 41598_2020_75854_MOESM1_ESM.xlsx-P6-Hugo_Symbol
Caption: The present cohort comprise a total of 48 metachronous and synchronous tumors from **1**  Supplementary Information 1
Genes (22): SPAG6 GABRA4 KIF16B FGFR3 TBC1D9B PIK3CA SHROOM2 KLHL4 SMG1 SF1 HELQ SMO ITPR3 SIX4 PDGFRB MACF1 CNTNAP1 CLCA2 NTMT2 ETV2 TYR KDM6A

Column: 41598_2020_75854_MOESM1_ESM.xlsx-P8-Hugo_Symbol
Caption: The present cohort comprise a total of 48 metachronous and synchronous tumors from **1**  Supplementary Information 1
Genes (33): RNF213 GRIN2A PBRM1 ATP2B1 TTN ADAM29 PCDH9 CD46 PTPRZ1 PCSK5 SIPA1L1 ARID1A PHIP PTPRR CDKN1A TSC2 PTPRT PTPN21 POLR2F MUC16 AFF1 GUCY2F LRRC7 FLT3 EGR3 SCARA3 INSR CBX2 ACBD6 CDKN2A RECQL4 UBR5 ZNF710

Column: 41598_2020_75854_MOESM1_ESM.xlsx-P9-Hugo_Symbol
Caption: The present cohort comprise a total of 48 metachronous and synchronous tumors from **1**  Supplementary Information 1
Genes (27): FOXP1 PRKCE PTPDC1 STAT4 EP300 TICAM1 CUBN PCGF6 RBM10 ROS1 TTN IKZF1 HERC1 SPTAN1 TP53 RAF1 ALDH1A1 MUC16 HRAS SLC6A3 GRM1 NOTCH3 AXL LEF1 UNC79 EDNRB MAGI2

Column: 41598_2020_75854_MOESM1_ESM.xlsx-P10-Hugo_Symbol
Caption: The present cohort comprise a total of 48 metachronous and synchronous tumors from **1**  Supplementary Information 1
Genes (143): FSCB BAP1 PCDH20 CPA3 ATRX TRIM33 PTPRU IRS1 KAT6B DTX3L MAST4 MAP3K6 LRP1 MAPK8IP3 NRG3 TP53 NALCN FCRL5 SPTAN1 PTPRG ABCA4 PRKDC MAPK13 HSP90AB1 CELSR1 EHBP1 SMARCA4 KDM6B PIK3C2B PDGFRB UGT1A6 CDK12 KITLG PTPN20 SENP5 CNTN6 RPL3 YY2 BCL9 TPTE PAX3 MED1 MTMR3 ATM RNF213 MTOR MDM2 MACF1 SPAG9 PRODH CHEK1 TTN ROR2 ATP8B1 EHMT1 PTPRZ1 GPR180 PTPRB RAI2 KDM6A ERBB4 FANCD2 RPS6KA3 LATS2 IL7R CASP8 ERBB3 RTP1 SUZ12 POLH ANK1 CFAP47 PRRC2A PIK3CA TTC3 ASH1L GEMIN2 BMP1 KMT2A PTGFR KMT2D TP63 KPNA5 NIPBL FOXA3 RBM10 SOS1 GLI1 GRIN2C PPA1 XKRX MCHR2 CNTN1 FANCA HRAS POU5F1 RAD51C MROH7 PER2 CHL1 USP31 CENPE RET SMYD3 TYR PSIP1 EPHA10 PIK3R5 SEMA4G PSME4 ELP2 HSPA4 COG3 ANKHD1 XIRP1 MDC1 TRIP11 AFF1 ZNF695 CTNNA1 HACD3 AKT3 CAMK1G EP300 CDKL3 CCNT1 RGL2 IL1B BRCA1 HIF1A BIRC6 PTPRQ VPS72 APCS CDH12 RBMS1 DNAH5 SHCBP1 GOLGA4 KTN1 ROCK1 TENM1 USP21

Column: 41598_2020_75854_MOESM1_ESM.xlsx-P17-Hugo_Symbol
Caption: The present cohort comprise a total of 48 metachronous and synchronous tumors from **1**  Supplementary Information 1
Genes (26): SPTAN1 HUWE1 DLL4 EGF TRIM67 OTC NLRC5 PML GLI2 SF1 PCGF3 USP32 UGT8 CDH10 PIK3C2A HERC1 TOP2B INPP5K CHD8 PIK3CA NCOA2 CDKN2A RELCH PSEN1 RNF213 GEMIN2

Column: 41598_2020_75854_MOESM1_ESM.xlsx-P18-Hugo_Symbol
Caption: The present cohort comprise a total of 48 metachronous and synchronous tumors from **1**  Supplementary Information 1
Genes (9): TBX1 WNK2 WWP2 TGS1 DOP1A OTUD4 AMER1 TACC2 PKHD1

Column: 41598_2020_75854_MOESM1_ESM.xlsx-Sequenced_genes-Genes_n_1697_in_the_target_enrichment_panel_K_Harbst_et_al_2014
Caption: The present cohort comprise a total of 48 metachronous and synchronous tumors from **1**  Supplementary Information 1
Genes (1684): DVL3 OXSM FXR1 CDC27 NKAP MMP8 ALK GNB1L TREML1 SLC9A2 PPP1CA KMT2C DUSP2 WDCP ETV2 SNX25 GRIK3 GKN1 SLAMF1 IRS2 SCGB3A1 CASP8 PTP4A3 CBX8 MYO3A MMP27 NUP214 JARID2 ADGRB2 LAMB1 ABCA3 IRS1 SCEL FAS SOX9 COL19A1 PAX3 PTPRE BBS9 PTPRF NFIL3 SMAD4 MAP3K8 ITPR1 FGF13 ALDH1A3 ITK GREB1L TMEM39A PARP1 ZNF546 SMARCB1 SNAI2 VPS13B PKDREJ ADAMTS15 ENPEP FAM131A WARS1 MMP28 SOX7 TYRP1 TCF3 ZBTB16 SMYD3 ZNF532 FEM1C MIB1 OSTC MKNK2 EPHA6 NEDD4 MUC16 NTN1 CDH12 JPT1 SOX10 CCND2 LAMP5 SERPINE2 C4orf50 PIK3CA ELK4 GRM5 HSD11B1 FAM217B TPM3 CSNK1D TCP1 FOXP2 CLSPN EIF3K IFNA2 OCA2 FUCA1 NIPBL HES1 RIPPLY3 MAP2K4 H4C13 UGT1A9 TRPM7 PRKAR1A RPS6KB2 KCNIP3 FUS PIK3C2A RB1 KDM6A IKZF1 NR2F2 PTPN4 DLC1 GPNMB USP40 PDPK1 ERBB2 WDR59 AXL TAF7L AR MBD4 CAVIN1 OXER1 RBX1 CFH NRG1 GNAO1 USP42 FGF10 EDNRA REPS1 EGFR BRMS1 NOA1 DDX18 NCOR2 USP36 HECW1 DEK STAT4 ZNF318 CDC42BPA CMKLR1 NCSTN AGAP2 RPS9 ALPK3 WDR88 PTPRB ZNF281 STK11 CFHR5 WNK2 NCOA6 KCNA5 DDX10 STK32C FOXA3 GPC2 EIF4A2 ROR2 MAGEA4 TLR7 PML SNAI3 MYCN FANCB TGFB1 RBM10 TLL1 SUZ12 CELA1 EDNRB NLRP9 MLH1 TRAF3 CBX1 GPR45 DNMT1 AVPR2 ACVR2A SLC9A5 SORL1 ATP2B1 RNF220 FGFR4 RNF216 KRTAP10-8 ADAM12 SERGEF SMC6 APPL1 PKNOX1 EWSR1 CCR3 USP51 SMC2 FLCN MED1 RBM14 UHRF2 GALNT5 TEC GEN1 TTC3 DDX59 CLIP1 FOXO4 RSKR PCGF6 LRMDA TRIM33 XPC USP20 ADGRB3 GPC1 ELP2 HACD2 PTP4A1 HIF1A AQP8 KIF6 SLC17A6 DTX3 MAML3 GSE1 PTPRT LTO1 CHD5 SIGLEC1 NDRG2 NMUR2 FCRL5 STX5 ACO2 RET PTPRN LRRC41 DAZL DAZAP1 NOS2 HMGN1 EOMES NOTCH2 BOC PPFIBP2 TESK2 TMEM260 TLR2 PRKAR2A STK32B YWHAQ PIK3C2G DYRK2 CIC PLA2G4A SAV1 POLQ TNS1 ANXA1 PTPN13 LPAR2 POU2F1 HOXA11 EFTUD2 FLI1 STPG1 FANCA USH1G BUB1 ZNF569 USP54 CPA3 PCGF3 CDK4 CATSPERE GIMAP1 CNTN1 RASA2 BMPR1B PCDH20 PTPRQ G3BP2 EXOC2 LRBA SIPA1L1 USP19 UNC79 SMC1A XPA PHC1 UBE2I NALCN SNRK RSPO2 GGA1 MYH8 MN1 KRT73 CSNK1A1 ADAM29 UBE2O TRAF2 KLHL4 SKIC2 NRAS RANBP1 PTPN9 ABL1 MAP3K19 ERP27 KTN1 PLA2R1 TRIM36 ELF5 DLG1 LONRF3 SOCS1 MAS1L NLE1 ASTN2 PTPN11 ASB11 ANKRD30A SUSD1 TOPBP1 TXNDC15 DTX3L TRAF5 ADAT3 SENP6 TTLL3 NLRP8 ZNF442 EED INA TCF7L2 PGBD3 USP9X LOXL4 TCF7L1 PSME4 WNT3A APOL1 KDM5D MAPK10 CAV1 MAGI1 MKRN3 RARG IL1RAPL2 ZNHIT2 MRE11 BRAP STAT5A TIAM1 DNAH9 PTBP3 GUCY1A2 ADAMTS18 HOOK3 P2RX7 RASGRF2 ESR2 EZH2 MAP3K1 PARP14 VEGFD CLPTM1L PTPRN2 CIT HOOK1 AMDHD2 SQLE ETV1 HADHB MYH9 PIK3R1 SPATA21 JAZF1 PCDH7 SMARCAL1 HACD4 BCL6 DLK1 BCCIP PIK3R2 RAI2 IFNB1 SSH2 NET1 NRG3 CD2 CDH8 USP21 PATZ1 JMJD1C FGF5 SNX21 SH2B3 AGPAT5 ZNF668 LGR6 YY2 ZCCHC14 SUV39H2 CHUK KIF18B FLACC1 RIMS1 XKRX SPTLC1 C1orf87 TBK1 GP5 CDKN2A MAST4 PSENEN PTGFR PDIA4 PLCG1 ZNF695 MBD2 RUNX1 MAML2 LSP1 DTX4 HSD17B8 MUTYH ANKRD29 CST4 AMER1 GABRA4 PTH2R CDH1 HDAC9 GLI2 FGFR1 PAX7 SBNO1 CRYAA CELSR1 ADGRL2 HCAR1 PRKAA2 PTPN5 ACVR1B USP34 TBX5 AGK PCDH8 HCN3 FOXP4 AKAP9 KIF16B FURIN ADRA1A TMCC1 RAD51B GSN SF1 ZNF438 TRIM25 RFC4 IHH CCNE1 FNDC3B SGK1 AGER CDH3 FBXO8 STARD8 CDK12 LRP2 ZFP64 PTPRH PCM1 FGA OTUD7B PPARG TP53 ARID1B PPM1J RPS6KC1 KBTBD8 SMAD2 RECQL4 RAB41 TLR10 FZD10 PACS1 IRS4 MSH3 AURKA MYOD1 FHDC1 TGFBR2 ELK1 UBR4 EDN3 RNASEH2A RFNG DAPK1 ATR CEP85L PADI3 TRPC4 AHCY CSMD3 VAV2 SETD2 FBXO32 MSI2 SEPTIN9 CLCN1 PACC1 KALRN ZNF22 RELCH RAP1GDS1 NUDCD1 PUS1 TMEM259 RAD51C UBR5 GPR180 FCRL3 DKK3 EGR3 RPTOR SLC4A3 HCRTR2 GABRP DLL4 RBBP4 OLA1 ABL2 CDC73 AHRR PTPRO PRICKLE3 TRMT2A GPR161 MLF1 TLR4 PBRM1 FERMT2 BCL11A VHL TRIM42 PTPRU MIA2 CBFB WNT2 SLC22A1 MYLK4 FOXD3 PAXIP1 ARHGEF38 SLC24A4 RHEBL1 HELQ GLP1R LZTS2 FGFR3 FBXO41 INSR ACAP1 TMPRSS3 FOXO1 POU5F1 RIN1 PPM1E AKAP8 PRRT1 MSH6 CNTN6 MAP3K6 ETV3 FPR3 POU3F2 USP16 AGBL5 THOC5 SMO SP1 HMGA2 GPRC5B KLK15 PRKCE ADGRG4 ERCC3 NTRK3 HDLBP UTP20 MAGI2 TMPRSS15 TBCEL PAX8 ERG COL6A3 P3H2 CT55 NHERF1 RALB TRIM47 EDRF1 COL7A1 USP53 GALNS TMTC4 CTIF WNT8B TBC1D9B SPAG6 RPS6KA5 ARFGEF2 WWP2 FOXP1 BGN RPUSD4 COL1A1 PNLIPRP1 PLOD1 NRK GRK6 TAX1BP1 ROS1 MAP2 ARFIP1 EXOC4 AGAP1 HSP90AB1 SGK2 XIRP1 ENTREP3 INTS4 RHD MCOLN1 APEX2 NOTCH3 MEX3B CYB5R4 IGF1R PPP1R3A MAGEB16 TGFB3 DMBT1 CLASRP ITPR2 LHCGR SCML2 DTX2 PIK3C3 ETV4 AREG NOP58 NDUFA2 PRODH PRRG1 RTP1 MAST2 PRDM16 CCNE2 TIMELESS DGKE RGL1 LHFPL6 KCNC2 ZNF746 NHERF2 EREG HTATSF1 VAV3 KRTAP20-1 NOTCH4 DDR2 AKAP6 POLB DGKG ARFGAP3 BIRC2 WNT2B PLAG1 TTPAL ABCD3 MC3R PCSK5 TYR DYRK1A SCP2 GRIN2D PSEN1 EFCAB13 LMO7 CDH10 INPPL1 COL11A1 FANCM SYNE1 GTF2H4 CNTNAP1 ERBB4 EEF2K HEATR9 PTEN SYT3 FAT1 FGF21 DNMT3L MLLT6 IRAK3 MYH11 HDAC2 ZNF646 RPS6KB1 CD248 NLRP7 ADAM17 BRAF TENM1 IL1B TACR3 MSH5 SRGAP3 JAK3 SLCO2B1 RHOBTB2 ECT2 NUP153 TOX3 KITLG LYN PPP2R3A PDZD4 PRKCB ITCH PLAT ABCB8 IKBKB RNF113A PDE4A PROM1 PTPMT1 PKM WFDC1 FMNL3 ABHD12B NRG2 ELP1 OTC WDR53 ADAMTS19 FARP1 FANCL CD46 MTOR MAX CACNA1F MTMR3 ZNF598 FLT1 DPAGT1 CNTN4 STRADB G6PC1 TAF1 PHC3 PRP4K RAD51D SH2D3A ANK1 RAP1GAP FLNB LATS1 SACK1F PTPRK ICAM5 CFL2 TESK1 EP300 CBX2 CDKN2B CPSF3 TFG SH3RF1 PTPRR ALDH1A1 NOVA1 TBX22 WWC1 PIK3R5 FSCB LPP PTPRM USP18 XDH MEF2C TET1 COG3 HSPA4 GRM6 PLXNB1 PTPRC GOLGB1 ELK3 MPLKIP PKDCC BLM PTPRD SLC25A51 RASSF1 PIK3R4 IGF2 PTPN12 ROR1 DNAJC12 BRSK1 NKD2 CCNT1 NUMB PTPN7 PSMD14 SULF2 SLC67A2 PRPS1 MBOAT2 EGFL6 BCR GSDMB MXI1 BRCA2 REL IRAK1 FBXL18 MIB2 ITGB1 TOP2B RASSF2 DPP10 PCDHB15 HES2 STMN1 PPP2R5C SRF ARV1 TNFRSF11A COX11 PLEKHA8 TRIO RADX PDE4D NDUFA3 ATM HOXA4 RBM15 PRDM4 MAGOHB PTHLH FGF3 RNF2 BRIP1 DRG1 PCGF5 PIK3R3 NFKBIA SRSF6 TSPAN4 RPS6KA1 SGK3 FOXD1 BARD1 PTPN18 DYSF ANKK1 PER1 RAC2 ERCC6 PSD BRD4 MCPH1 SERPINB1 SHROOM2 TNFRSF25 FKTN ARHGEF4 KDM6B HERC1 FRMD6 P2RY14 GNAQ CSF1R TPM4 TSC1 AP1M1 FOLR2 HSPA14 DDO KNL1 EPHA8 BMI1 USP29 THBS3 ABCA4 MMP11 RPRD1A TP63 AKT2 PHC2 ATRX GNAS OBSCN PLD2 CDKN1B CHD3 CPS1 BCKDK MAGEA1 ACLY H1-5 TRIP11 BCL2 ZNF365 ANAPC5 ERC1 MAGEE1 NAA25 USP45 MEN1 PRDX5 MIMS1 PRKCI OTUD4 PRKDC SDHB ZNF703 INHBE SMG1 BAG6 ABCB11 AURKB PPP1R12A ITGB7 KMT2A APLNR PTP4A2 MAPK11 PRKD1 PARP2 GPR84 CLTC TECTA HEPACAM2 DOP1A EIF3M RRP9 PTPN20 MTMR8 NSD3 AMPD2 RIF1 ITPR3 OTOF DUSP1 CYP39A1 HRAS FHIT DGKB KRTAP21-1 RARA CLCA2 MFAP2 DNAJC21 RNF152 SLC16A2 B3GALNT2 SLC45A2 ATF2 GATA3 OR12D3 SCNN1B EVL GRIN2C EHMT1 FANCC PTPN2 FANCF MAP3K11 ERBB3 PSEN2 CTCF PIGN SLC22A2 ETS1 ZFYVE26 CDKN2C ZNF277 TEX14 GFRAL USP31 PFKFB4 SFMBT2 BRCC3 RYK NF2 ACBD6 LATS2 BDKRB2 PDCD4 SURF1 ARAP3 GRIK2 MAP7D2 PTPN21 HDAC3 CCDC117 GOLIM4 EHBP1 TSN SENP5 ARHGAP29 MYD88 BTG1 CFAP47 NEFM TTN TBC1D19 CD22 AXIN1 MAP3K14 STRBP WEE1 POP1 CARD10 PTPRG TRMT10A NUTM1 HAPLN1 RASL10B ANK2 CDK15 NFYC TAF15 CTNNA1 TRIM67 HES3 FOXO3 SCML1 JUP GJB1 ZIC3 PANX2 PKHD1 NPR1 RARB ERGIC3 VCPIP1 IRF8 RECK ABCB10 HDAC5 FHOD1 HK3 KRT76 FOXC2 ASL SLC8A3 PTPRZ1 SLC35A2 MOSPD1 LRRFIP1 GTF2A1 LFNG SYNE2 RCE1 AMFR P2RY10 HDAC7 NANOG HUWE1 RBMS1 MFNG CDH20 MED14 NME8 TRPM1 ETS2 PMS1 HAUS3 NEK2 APH1A OVCA2 CYP1A1 PIAS2 PTPN1 DIP2C TRIML1 DHX32 ADGRF4 MET KCNQ5 CDKL2 USP24 FGF8 PIK3C2B RAD50 SYCP1 ANKHD1 BAZ1A ZNF436 PPA1 RRP15 NUP98 CRX TSC22D4 SMARCAD1 BAZ1B TOP1 RNF213 MAGED2 KRAS NKAPD1 KAT6B CBX4 ZNF432 USP32 PPARGC1B DUSP12 EPHB3 ATG4C CNNM4 ZDHHC4 PKD1L1 LEF1 FBXO46 TMEM255A SOS1 PIK3CB WNT1 GSTCD HNF4A TP73 LRRC4 PER2 JAK1 GAB1 MXD1 ETV6 PALB2 ERICH1 RASAL2 HOXC13 WNK1 LMF2 CUBN NMBR RAF1 FAAH NOP9 MMP2 GOLGA4 FASTKD3 DCC USP6 ATP2A3 DNAJC24 VEPH1 ACY1 SUSD3 MAF NCOA2 MAGEC2 JAG2 LRP1 PPHLN1 PTPRJ SREBF2 CHRND VWF PLCB1 PCDH19 NIP7 TMED1 HDAC11 TFAP2D TSC2 KDM3A ABLIM1 ZCCHC24 TCF12 CDK2 RSPO3 SLC6A3 EGF DTX1 EPHB4 TAF1L SCARF2 EXT2 SMOX SCGB3A2 NLRP14 SIK3 CHD8 BCORL1 PTCH1 PTPN6 CXCR5 IRAK4 ACTB MAP3K12 LIPE TRAF7 SMC4 SMAD3 UBE4A PTCH2 ADAM10 DLK2 SUFU POFUT1 MACF1 MLST8 ZNF10 CENPE STAT3 ABCA1 WT1 IL7R PMS2 TGS1 SNAI1 MFAP5 C1QB NRXN3 AKT1 MDM2 TOR1AIP1 TMEM161A EPHA1 GGA3 TMPRSS6 PTPN14 SIRPB2 SORBS1 THRSP HDAC4 MYCL MDC1 RPS6KA4 TFE3 TRAPPC12 PDLIM7 ACCS ITIH6 SHCBP1 MYB SPOCD1 PHIP FAM47B SLC12A3 ABCB6 ASIC2 PROS1 RNF20 DHH LAMA2 MROH7 ESR1 ATP6V0B FANCD2 CTNNB1 COLGALT2 AFF4 UQCR11 HDAC1 CCND1 C5orf34 WNT7A ANKEF1 WBP4 ASGR1 UQCC1 LOXL2 DCT MAPK13 MLH3 MBD1 RFX2 SLC39A12 NSMCE2 USP28 RPS6KA3 BCAR1 TMEM125 FEV HEY2 FLT4 PDCD6 CHEK1 SPO11 MSI1 HDAC10 PXDC1 ETV7 PREX2 JAG1 MAK NF1 KEAP1 CDK2AP1 MICALL1 RNF149 CAMK1G EPHB6 BCAT1 NEURL1 TFF1 PHOX2B RAB38 KCNJ1 PTPN23 BMPR1A BRCA1 HMGXB3 GRIN2A MAML1 ARHGEF12 GRM1 ARFRP1 CBLB ULK3 LNPEP SCARA3 CD24 CDK1 PXYLP1 UNC45B FGF6 HES4 TAS2R13 MMP15 KIF27 ZNF25 PDE2A TICAM1 TBXAS1 ITGB3 DDR1 ZNF217 CUTA PDGFB PRKAA1 CD44 MRTFA CRYAB CYP26A1 CDON LDHC MUC1 RPL3 RHEB CBX7 N4BP2 TBX2 TYK2 TEK MYH1 RBBP7 CDKL3 EGR1 WNT3 TMEM258 SLC29A1 ZBTB3 NBN CREB3L2 FRMPD1 AKT3 SORCS1 HERC4 RUSF1 RUNX1T1 EPCAM HACD3 BIRC6 CDKN1A PCGF2 ITGB2 TRIM37 ARRB1 ROCK1 RASL11A KIT GRM8 TIPARP GSK3B DDIT3 MMP14 FBXO38 PKN1 MMP26 SLC4A7 NUAK2 LRP5 PGR CNTROB STX12 APC SLC44A4 KLF6 PRCC IL21R XRCC2 FANCG STAT1 MMP10 ERAS APCS HLCS CCNF BEND7 HNF1A USP50 PRKCA SPAST ADAMTSL3 ADAR TRIM28 SEMA5B APEX1 NPM1 JAK2 CHL1 GRB7 HES5 FAM107B TESMIN NR4A3 DNER CDS1 PCDH9 PRPSAP1 CDC42BPB PLPP7 MBD6 PIGS RREB1 IL1R2 POLH GPC3 BCL9 SPEN MAOA CSF1 DNMT3A GRIPAP1 DCLK3 SEPTIN8 GAB2 VPS72 NOTCH1 MANEA NHERF4 CCDC170 CYLD FGFR2 PDGFRB NLRP1 NFIA SPI1 E2F1 DLL3 CUTC SCN3B ZNF644 FGF19 SATL1 CCR2 DAW1 HSP90AA1 XRCC1 GSK3A TUSC2 PPM1L ARHGAP11A EPHA3 MYEOV EXOC3L1 ATP8B1 ITPRID2 DBN1 APOC4 SIX4 DDX3X PHKB NXN CHEK2 CNGA2 ACADM KCNT2 SEMA7A EHF ATRN PPP1R3C SPTAN1 RGS22 EPHA10 PIK3CG FLT3 RFWD3 NDUFA8 PLCD3 PNCK WNT5A FANCE LRRC7 DNAJA3 NRCAM SLC26A6 GNA11 SP110 PARP10 PTPDC1 TRIM24 SLC7A7 FRMPD3 ZMIZ1 CTNND1 BMP2 HDAC6 PSIP1 DNAH5 DNASE1L3 MCF2L2 ACSL5 SOCS2 RGL2 KIF1C ACTL9 HIC1 SRSF1 CDC6 XBP1 GMDS SLC22A9 NUP133 VAV1 HDAC8 NPBWR1 SEMA4G TPTE TACC2 BMP1 PTPRS FN1 NLRC5 HES6 HACD1 CFP PIK3CD HOXA3 EYA4 CABLES1 ADHFE1 PLCB2 RAPH1 EZH1 RALA EPHB1 ZNF384 SOS2 BTG2 PTGIS RHAG MAPK8IP3 PCGF1 ITGA9 SEMA3A STAT5B STK36 FBXL19 PDGFRA EIF5 NFKB1 HIP1 ADGRL3 NPAP1 UTS2R TEKT4 FOXA1 MITF HEY1 KPNA5 TBX1 ETV5 ITGA6 RICTOR DLL1 MSH2 FGF4 SPAG9 IL6R TLN1 TLE1 LDHB GNPAT MAG NTRK1 LGALS2 ALS2CL TRIM29 DISP3 MICAL1 RAD51 SMARCA4 HEYL PLXND1 TMPRSS2 ELAPOR1 PRRC2A MAMDC4 FBXW7 RAB27A ZNF350 RBPJ FABP4 RUFY1 PHF7 OR1N1 PTPN3 ZNF75A MMP24 SNX4 PLS3 LLGL1 AFF1 BAP1 ARID1A MORC1 H2AC21 RPS6KA2 TRAPPC8 GUCY2F PTPRA AVPI1 RASEF DLEC1 CUL9 APC2 NID2 MYC NHS NUMBL APH1B ERO1A BMPR2 ATP8B2 EPG5 SRARP FGF23 SLC6A5 PDE8B CD109 HES7 PPM1F RRAS2 MCHR2 MAPKAPK3 SSNA1 GLI1 UQCRC2 HM13 PTPN22 CYTH1 OSBPL11 RING1 DNMT3B INPP5K TREM1 KCNJ15 POLR2F DLG4

Column: 41598_2020_75854_MOESM1_ESM.xlsx-LiFD-Unnamed_2
Caption: The present cohort comprise a total of 48 metachronous and synchronous tumors from **1**  Supplementary Information 1
Genes (451): CTNNA1 STAT4 CAVIN1 IL1B ERBB2 TXNDC15 BRCC3 INPP5K MLLT6 PTPN22 CDKL3 HSP90AB1 TBX1 HELQ ADAM29 ABCA4 SHROOM2 DNAH5 PCGF6 PKHD1 PCDH9 PIK3CA GSK3A TNS1 CDC6 FAT1 XKRX KMT2C WNK2 SLC12A3 SCML2 TTN PTPRN CLSPN BCL9 CATSPERE RARG KDM6B TGFB3 SMAD3 XIRP1 CNTN1 GRIPAP1 KCNQ5 UGT1A4 STAT5B MSH5 AKT3 SIPA1L1 ZNF438 EP300 HACD3 PTCH1 GSE1 MSH3 ITPR3 PXYLP1 CDC42BPA JARID2 EHBP1 BAP1 TACC2 PPP2R3A DTX3L LRBA MAPK13 SLC22A9 TRIP11 CENPE TRIM47 CLCA2 SLAMF1 COL7A1 NTMT2 ALDH1A3 ETV6 NIPBL FGFR3 KDM6A SMARCA4 NFKB1 EFCAB13 ACBD6 SEPTIN9 RREB1 MED1 CDKN1A DMBT1 FANCD2 SEMA4G GOLGA4 OTC KMT2D GSDMB SMO WWP2 GRM1 DNER CD46 FBXL18 EXOC4 HM13 FBXO46 IL6R MUC16 ZNF318 PREX2 PCGF3 PTPRU SERGEF KAT6B RECQL4 LEF1 MDC1 SPTAN1 USP45 ASH1L PYGL UGT8 SUFU PSEN1 OTUD4 NOTCH2 ELP1 CDH12 CUL9 TRIM33 UNC45B SMG1 CHD8 ACADM MACF1 GATA3 PTPN3 RBMS1 FLT3 RNF213 TENM1 GABRP DNAJC21 NHS GLI1 MED14 ERBB3 NF2 COL19A1 RIMS1 PRODH PAX3 NLRP7 ATRX PCM1 NMBR SMOX DDX3X ARHGEF12 MROH7 ZNF695 HIF1A DLL4 AFF1 CTNND1 HERC1 CIT AKAP9 ARID1A MLH3 SLC22A1 POLH PCSK5 PRKCE PHIP BMP1 RPL3 PTPRG GLI2 RET FOXP1 RAF1 DDR2 PTPN13 PACC1 PDCD4 SLC22A2 ERC1 ZFYVE26 PDIA4 NCOA2 RUNX1T1 RASGRF2 MBOAT2 ELP2 RTP1 PTPN21 PTPRZ1 DUSP2 SYNE1 IRS1 NRCAM LATS2 FANCM COMMD3-BMI1 SIX4 SCARA3 PTPRQ ANK1 TRIM67 PKDCC PER2 USP31 CYTH1 SLC35A2 PIK3C2A PARP14 APCS NFYC ATM BRCA2 TOPBP1 TYR CBX8 TPTE RPTOR SMYD3 NCOA6 CNTN6 HSPA4 BIRC6 USP34 LGR6 LRRC7 MAST4 SIK3 ADGRL2 CDH10 OCA2 PTPDC1 DLG1 PTPN12 CFAP47 SULF2 RBM10 IRF8 CHL1 LRP1 PTPRB CMKLR1 FOXP2 INSR KDM3A GEMIN2 SF1 NALCN SEPTIN8 SLC9A2 CBX2 MAP3K6 RBPJ FCRL5 KLHL4 SFMBT2 ROR2 ANKHD1 NF1 MCHR2 KIF16B DVL3 TSC2 TP53 TEX14 MAG SPAG6 AMER1 MMP28 MTOR TGS1 GRIN2C PDE4A EYA4 SMAD2 HDAC10 MLH1 ERBB4 EPHA10 EPHA3 PDGFRB RICTOR ACVR2A SLC6A3 POU5F1 TTC3 TBC1D19 ADAM10 USP32 PPA1 IKZF1 CPS1 PSIP1 CBLB HDLBP ALDH1A1 NLRP8 SRGAP3 MRE11 MAGI1 NSD3 USP21 ITIH6 FANCA SMC2 MAML1 NET1 CELSR1 CAMK1G KMT2A LAMA2 MAGI2 PANK2 PIK3R5 EGR3 CUBN ADAMTS18 MTMR3 RAI2 CDK12 IL7R SPAG9 RAD51C SERPINE2 GUCY2F ATF2 BRCA1 CDK1 HOOK1 TOP2B PTPRN2 CREB3L2 CNTNAP1 KTN1 CLASRP MDM2 PTPRO KNL1 ZNF710 DLC1 AR PTPRR AFF4 ANK2 GRIN2A ARID1B COL11A1 FOXO4 ATR LYN DYSF TP63 EGF VCPIP1 RGL2 FSCB RELCH TICAM1 GABRA4 ABL1 MBD6 ATP8B1 CCNT1 N4BP2 MAPK8IP3 PCDH20 TIPARP JAG2 PML CLTC TLL1 TRPM7 SUZ12 PTPN20 ARHGAP29 DLL1 RASAL2 TRAF3 YY2 SYNE2 FCRL3 KRAS PRKDC CSMD3 ESR1 SOS1 MAGED2 USP24 NRG3 CASP8 NOTCH4 AXL PTPRT SHCBP1 VPS72 PARP2 UBR5 FLT4 POLR2F PRRC2A MET BCAT1 GNPAT ETV2 RPS6KA3 LMO7 FBXO38 KPNA5 FOXA3 EDNRB POP1 CDKN2A EHMT1 KITLG SKIC2 NOTCH3 PSME4 PTGFR CPA3 CNTROB BCR TBC1D9B GPR180 TMPRSS2 TRIM28 CLPTM1L DYRK1A UNC79 PBRM1 HUWE1 DOP1A HRAS FOXA1 UBE2I NLRC5 PIK3C2B SENP5 SCN3B SETD2 ATP2B1 CHEK1 COG3 PTPRJ ROS1 YWHAQ ROCK1
